Paper: PMC8316442
Source: Rummagene, which extracts columns of genes from supplementary tables. Genes are given as human symbols even where the study used another organism, and not in the table's order.

Column: 41467_2021_24853_MOESM15_ESM.xlsx-Fig_2_ERBB2_YAP_qPCR-Unnamed_1
Genes (5): AREG, CCN2, EGFR, ERBB2, YAP1

Column: 41467_2021_24853_MOESM15_ESM.xlsx-Fig_3_qPCR-Unnamed_1; 41467_2021_24853_MOESM15_ESM.xlsx-Supp_Fig_10-qPCR
Genes (5): AREG, CCN2, EGFR, ERBB2, MUC5B

Column: 41467_2021_24853_MOESM15_ESM.xlsx-Supp_Fig_4-Western_Blotting
Genes (7): AREG, CCN2, MUC5AC, MUC5B, SNAI1, VIM, ZEB1

Column: 41467_2021_24853_MOESM15_ESM.xlsx-Supp_Fig_16-Unnamed_0; 41467_2021_24853_MOESM15_ESM.xlsx-Supp_Fig_17-Unnamed_0; 41467_2021_24853_MOESM15_ESM.xlsx-Supp_Fig_18-Unnamed_0
Genes (11): ACTA2, CCN2, COL1A1, FN1, MMP3, MMP9, TGFB1, TGFBR1, TIMP1, TIMP2, YAP1
